Paper: PMC12016067
Source: Rummagene, which extracts columns of genes from supplementary tables. Genes are given as human symbols even where the study used another organism, and not in the table's order.

Column: 13075_2025_3557_MOESM1_ESM.docx-4-Gene
Genes (52): BPTF, CCL4, CD38, CDC25A, CDH23, CDYL2, CENPA, CHEK1, CKAP2L, CLCC1, CPLANE2, CPNE5, CR2, CTSA, DNASE2, DOCK5, DPAGT1, ENTPD1, FEN1, GCNT3, KIAA2013, KNSTRN, LELP1, MCM2, MED8, MICA, MRPL11, MZB1, NPAP1, PCBP4, PDE3B, PHF19, PHF5A, PIM2, PPIL3, RAB38, RAD51AP1, RMND1, SAR1B, SLC46A2, SNX5, SPAG5, TCAF2, TEDC2, TK1, TMEM178A, TMEM230, TROAP, TTC38, TXNDC11, USP6NL, WDR33

Column: 13075_2025_3557_MOESM1_ESM.docx-5-Gene
Genes (48): ALKBH3, ARMC10, BTBD7, C17orf75, CACNB3, CEP68, CERT1, CPA3, CRTAM, CTNNBIP1, CTSA, CTSG, CXCL2, DPAGT1, ENTREP3, ESPNL, HDC, HMGB1, KCTD1, MAPK1, MRPL43, NDUFAF4, OR10S1, PLAGL2, PLEC, POLR2I, POTEE, PPM1A, RHEX, RIOK3, RNPS1, RPL31, RPL35, RYR2, SIRT3, SLC25A10, SLC37A2, SLC46A2, TMBIM6, TMEM253, TPSAB1, TSHZ1, TTC12, UBQLN4, UNC93B1, WASHC5, ZBED3, ZNF805

Column: 13075_2025_3557_MOESM1_ESM.docx-6-Gene
Genes (28): ACTG2, ASB16, CD14, CEMIP, CLEC4M, CPA3, CTSG, CXCL1, CXCL2, FOS, HDC, HLA-DRB5, IGH, IKZF1, LHX6, NRSN2, PRKAR1A, PSORS1C1, RPS26, SCGB3A1, SLC25A47, SLN, TMEM107, TPSAB1, TPSB2, TXNDC5, WDR11, XBP1
